Source: Rummagene, which extracts columns of genes from supplementary tables. Genes are given as human symbols even where the study used another organism, and not in the table's order.

Genes (85): PACSIN3, SMPD4, COASY, NR2F6, BAG6, RHBDD3, PRPF40B, RAB25, ZSCAN16, TKT, RAB3D, EHMT2, LETM1, MRPS26, DDX1, DARS2, GNL3, CLDN7, ARHGEF16, ATG4D, RGL3, MPHOSPH10, NDUFS2, BEND3, TRIM28, EIF2B4, SHMT1, SPIRE2, RBM4, DHRS13, IRF2BP1, LLGL2, KDF1, SMARCD2, RTKN, VPS52, EPN3, EPCAM, PIM3, METTL21A, ZBTB12, PGAP2, CAMSAP3, TRAF4, MRPS9, ANP32A, COPG1, DHTKD1, C1orf35, ABCB6, ICA1, GKAP1, NELFA, CCAR1, NFS1, CLCN2, TRIM27, CLUH, SACK1H, NOL10, PIR, SETD6, ARHGAP8, RCCD1, HID1, STARD10, PATZ1, ARFIP2, RAB40B, SLC29A2, C2CD4D, BLOC1S4, OVOL2, RBBP8NL, MAZ, BDH1, CHTOP, HOOK1, ESRP1, FN3K, AP1M2, AARSD1, GSTP1, PYCR2, NELFCD
Column: aging-12-103804-s004..docx-0-node_name
Caption: other methods in the cytoHubba plugin also identified TRIM28 as a crucial hub gene (**Supplementary Table 3**)

Genes (418): AKT1, TAF9B, TRIM37, BDNF, TRIM69, THY1, PARP2, TRIM7, TRIM29, RNF207, TSC22D4, LYN, TRIM63, CCNY, TRIM13, TRIM17, TRIML1, SSBP1, BFAR, SPSB1, TRAF5, PIK3C2B, TRIM2, HOXB9, AQP2, NUAK2, TOPBP1, WFS1, CCNG1, TRIM47, RPS6KA5, HSPA5, HOXB2, TRIM11, AQP11, PRKCI, TRAF4, PLCB1, PRKCG, RIMS1, MSH6, TRIM3, EDF1, PIK3C2A, BCL3, PKN2, APEX1, TAF4, RANBP10, IRF2, MSX1, CCNP, CAD, DYRK2, ERCC6, ZHX2, RSPRY1, HESX1, ATP5F1B, POU2F1, ATP1A4, NKX2-1, PDX1, CCNB3, TAF7, ZBBX, NEDD4L, SIRT1, TRIM58, BTNL8, TRIM22, CLN6, UNG, ATP1A3, SMURF2, NUPR1, TRIM41, ATP6V0E2, TRIM31, NKX6-1, SGK1, SOD2, POT1, RYR2, RPS6KB1, HNF1B, TRIM46, ATP6V0E1, HOXB4, CLN3, RPA1, TAF7L, CCND3, RNF123, TRIM43, CCNI2, EPHB2, TAF12, SYK, PPT1, RECQL4, TAF5, HOXA5, POU3F2, DLX1, POU3F1, VAX1, NEDD4, RIMS2, GPR183, TRIM62, TRIM16, PAX6, TRIM64B, PLA2G4A, TRIM61, KIT, HOXA11, KMO, NKX2-3, PLCG2, MPG, PRRX1, CCNF, CCNYL1, RPH3A, B4GALT7, TRIM72, TMPRSS3, WRN, ATP1A2, CDX2, CCNJL, TRIM71, BTN1A1, TRIM35, HOXC4, MID1, BTN3A3, YWHAH, ITCH, POLB, BCR, IFI30, SPRYD4, BSPRY, CMYA5, TYRO3, TOLLIP, BARX2, HNRNPU, TAF8, TRIM75, RFPL4AL1, TLX2, PRKCE, RNF135, TRIM64C, RFPL2, CCNA1, USP7, TDG, TRIM49, CCNG2, TRIM73, IRF1, POU2F2, STK38, CCND1, ASNS, BTNL9, CHEK2, PKN1, RGS3, POU4F2, ZEB1, AKT2, ATP1A1, HOXB6, HHEX, HNF1A, CCNK, TRIM38, CCNC, TAF4B, TAF1, BMP7, CCNE2, RANBP9, TRIM55, INSR, HNRNPUL2, HNRNPUL1, ONECUT1, ASH2L, HOPX, RUVBL1, IRF8, POLA1, FSD1L, IRF7, PHOX2A, ALX1, ATP6V1H, TRIM51, RYR3, RPS6KA4, TRAF3, ROCK1, ATG10, TAF13, GSC, CCNB2, RPS6KA1, PPP1R15B, MEFV, CUX1, CCNA2, HOXA1, TRIM68, CCNT1, TBP, TRIM60, FOXH1, SIX1, OTX1, POU3F4, TRIM65, PITX1, YY1, ERMAP, TRIM43B, TAF10, FSD2, DDIT3, CCND2, BTN2A2, HOXB1, POU5F1, TRIM39, FBXO45, GSK3B, CCNJ, SYT4, TRIM10, TRIM4, TRIM44, TRIM34, HOXC8, AKAP8L, TRIM59, TRIM5, SPRYD3, TRIM14, MSH2, CLCN3, RFPL1, MUTYH, TRIM56, MID2, DDX1, MEP1B, RPS6KA2, IFI16, TRIM27, ZMYM2, ERBB2, TAF1L, ISL1, SELENOS, RELB, TYK2, TRIM52, TRIM21, AKAP8, RUVBL2, TAF3, PRKCQ, RPS6KA3, HOXB7, TRPV4, RASA1, TRIM45, TRIM42, NOX1, IRF6, MSH3, TRIM25, PBX1, JAK1, TRAF2, CCNI, CCNL2, BDKRB2, HOXD10, TRIM15, ZHX3, PRKCZ, TRIM54, SYTL4, TP63, SPSB4, SYNGAP1, CCNO, TRIM26, NBN, CLN5, ADA, LHX3, BLM, RFPL4A, SPRYD7, RFPL4B, CCNB1, IRF9, TBPL2, DLX5, PRKCA, SMURF1, IRF5, NKX2-5, RTN4, TRIM28, TEP1, CCNQ, BTN2A1, LHX1, PRKCB, EN1, ICAM1, TRIM23, TRIM9, BRCA2, HERC1, CCNE1, JAK3, CCNH, MBD4, TRIM6, DLX2, HOXD4, ZFHX3, NUMA1, TRIM8, AK6, HOXD12, RFPL3, TRIM49C, FSD1, TRIM49B, MSX2, MORC3, HOXA9, TGFB1, BTNL3, ZHX1, AVPR1B, CRX, PTPRK, PRKCD, TRAF1, TP73, HOXC10, TRIM36, IRF4, JAK2, POU4F1, KCNMA1, POU2F3, PML, TNF, ALK, TRAF6, PBX2, RHOXF2, PLCG1, LMX1A, TRIM33, HOXA10, TAF2, CABLES1, AGT, TRIM48, RNF39, SYT1, SPSB2, HOXB3, TRIM67, TRIM24, TRIM50, CCNL1, PRMT6, PITX2, PRKCH, POU1F1, CDX1, TRIM66, BTN3A1, NEIL2, TRIM64, NKX6-2, TAF11, CNTD1, SATB1, EIF2AK3, TRIM74, SPSB3, SPOP, CABLES2, TBPL1, IRF3, TAF6, CCNT2, DRD3, RECQL, TRIML2, SYT7, RYR1
Column: aging-12-103804-s005..docx-0-SUBGENE
Caption: substrates with middle-confidence interactions and 347 predicted substrates with low-confidence interactions are presented in **Supplementary Table 4**

Paper: PMC7655206
